Source: Rummagene, which extracts columns of genes from supplementary tables. Genes are given as human symbols even where the study used another organism, and not in the table's order.

Genes (10): ALDH1A1, ARHGAP24, CD163, CDKN2A, HK2, KLK5, MUC5AC, NSUN6, SKP2, STK11
Column: 11604_2026_2036_MOESM1_ESM.pdf-0-Biomarkers

Paper: PMC13623779
